Source: Rummagene, which extracts columns of genes from supplementary tables. Genes are given as human symbols even where the study used another organism, and not in the table's order.

Genes (10): CASP1, CXCL10, CXCL9, GSDMD, IL18, IL1B, IRF9, ISG15, NLRP3, USP18
Column: LSA-2023-02399.nxml-Table_1-Gene

Paper: PMC10963587
